Gene lists read by software from the paper's tables and supplementary files (Rummagene). Names were converted to human gene symbols, whatever the organism studied; row order is not kept.

Genes (16): CCNB1, CCND1, CCND2, CDK1, CDK2, CDK3, CDK4, CDK6, E2F1, E2F3, E2F5, E2F6, E2F7, IFI27, RB1, TP53
Column: ott-15-993.nxml--Cell_Cycle_Target
Caption: specific targets of cancer-associated circular RNAs involved in the cell cycle are summarized in **Table 2**  Roles and Specific Targets of Cancer-Associated Circular RNAs Involved in the Cell CycleCCND1CCNB1CDK3CDK6CDK2CCND2CDK1CDK4CDK2/CCNE1P27P21E2F3CDK1, CDK6P53P53, P21P21, P27P21, CDK1RBE2F6E2F5E2F1E2F7

Paper: PMC9484569
